Paper: PMC11878688
Gene lists read by software from the paper's tables and supplementary files (Rummagene). Names were converted to human gene symbols, whatever the organism studied; row order is not kept.

Column: JCDE-28-193.nxml-Table_2-Subgroups
Genes (10): CAVIN2, CDIPT, DYM, LYPD4, PDGFB, PIR, PRB1, SDC1, SDS, SMS
